Gene lists read by software from the paper's tables and supplementary files (Rummagene). Names were converted to human gene symbols, whatever the organism studied; row order is not kept.

Genes (17): TGFBR2, RBL1, TNFSF13, TNF, CDKN1A, DYRK1A, RB1, CDKN2A, HDAC2, PTEN, SIM1, E2F6, ARNT2, SPARC, TP53, SMARCB1, INSIG1
Column: ajas-30-1-20.nxml--Upstream_regulator
Caption: data. The primers used for each gene and the fold changes are summarized in **Table 5**  Primers used for validation of selected RNA-seq based genes by real-time reverse transcription-polymerase chain reaction analysisCYP19A1STAREFEMP1SPP1PTX3NRP1ADMOXTGAPDH

Genes (9): GAPDH, CYP19A1, SPP1, NRP1, PTX3, ADM, STAR, OXT, EFEMP1
Column: ajas-30-1-20.nxml--Gene_name

Paper: PMC5205588
